Source: Rummagene, which extracts columns of genes from supplementary tables. Genes are given as human symbols even where the study used another organism, and not in the table's order.

Genes (46): HCK LAMP2 ZBP1 FAS IL33R GDF15 IFNGR1 GADD45B SPI1 CDKN2D AIM2 FCAR TXN STAT2 LRRK2 YTHDF3 RAF1 PDCD4 HSPA1A TLR9 NLRP6 IL18RAP CLEC7A PIK3CD NAPA PLAU PSMB3 PSME1 MMP9 ANPEP SPHK1 CTSA TLR10 IGF2R CSK TLR8 TNIP1 PARP14 SOCS3 PLSCR1 BST1 TMEM119 ZC3H12A PLAUR ADGRG3 NBN
Column: 41598_2021_83110_MOESM6_ESM.xlsx-GSEA-GO-Unnamed_99
Caption: The CF patient demonstrated significant differences in expression for approximately 4670 genes (Supplementary Table **5**)  Supplementary Table 5

Genes (45): PPP1R15A LRRK2 TLR1 MAPK3 GPR84 TXN EP300 RHOG ARL8A RAB3A TNFRSF1A MAP2K7 GPSM3 TREX1 BRI3 GDF15 HLA-F RHOF IL31RA PLAU RELA IFNGR2 YTHDF3 NOTCH1 RPS6KA5 DAPK2 ADGRG3 LTBR PIK3AP1 ITPRIP PSME2 MAPK14 SMPDL3B PPP1R15B IRF1 EDN1 IL18RAP UBE2D3 IFI6 MAP3K11 PRKCD TANK NR1H2 PML LY96
Column: 41598_2021_83110_MOESM6_ESM.xlsx-GSEA-GO-Unnamed_100
Caption: The CF patient demonstrated significant differences in expression for approximately 4670 genes (Supplementary Table **5**)  Supplementary Table 5

Genes (46): RAB24 IL1B SDCBP TLR8 TNIP1 TANK RHOF FPR2 PPIF CCNK CARD16 HCK CASP4 LCP2 LY96 RIGI S100A12 PSME1 BST1 PPP1R15B MAPK13 RELB GDF15 CREBBP FFAR3 ICAM1 C5AR1 APC2 VEGFA RGS14 IL31RA TRAF7 GAA TICAM1 LATS2 TLR10 CLEC4D GBP5 CD63 IFIT3 IFNGR2 LILRA5 MCEMP1 CORO1A DCST1 LILRB3
Column: 41598_2021_83110_MOESM6_ESM.xlsx-GSEA-GO-Unnamed_101
Caption: The CF patient demonstrated significant differences in expression for approximately 4670 genes (Supplementary Table **5**)  Supplementary Table 5

Genes (46): ATP6V0C CSF1 EPHB1 AP1G1 ADAM17 LDLR PSMB9 CEACAM3 LCP2 PPP1R15B ROCK1 PSMB10 ICAM1 RAB1A MEFV ZYX ADGRG3 SMPDL3B APOA2 PPP1R15A MAPKAPK2 RAB3A AGAP2 IRAK2 VEGFA CEBPB LY96 HYAL2 PLAUR SLC2A3 SIN3A AIM2 CD63 CREBBP ADGRE3 RGS14 CD14 ITGA1 SGK3 DCST1 C3AR1 IFIT2 CLEC7A BATF UBE2D3 CKAP4
Column: 41598_2021_83110_MOESM6_ESM.xlsx-GSEA-GO-Unnamed_102
Caption: The CF patient demonstrated significant differences in expression for approximately 4670 genes (Supplementary Table **5**)  Supplementary Table 5

Genes (46): F12 PSMB3 SDCBP NFAM1 TRIM6 NFASC AP1G1 MMP9 PSMB9 SLC15A4 HDAC4 SBNO2 PLAU LILRB2 RAB1A CCN3 TYROBP IL27 NOD2 RAP1GAP HLA-E SELENOK TBK1 PLEK TNFSF10 MGAM IFNGR2 NFKBIZ FFAR2 FPR2 RICTOR LILRA5 PSMB10 ATP6V0C UNC93B1 CTSD IKBKG RGS14 PPP1R15B STX3 INHBB TANK IRF9 FCAR SEC14L1 RGS2
Column: 41598_2021_83110_MOESM6_ESM.xlsx-GSEA-GO-Unnamed_103
Caption: The CF patient demonstrated significant differences in expression for approximately 4670 genes (Supplementary Table **5**)  Supplementary Table 5

Genes (46): DOK3 IFNGR1 C5AR1 PSMB3 FFAR2 RAF1 RALB HYAL2 SPRED2 IL10RB MAPK3 TNFSF14 IL12RB1 PTAFR ITGAX ALPK1 TNFAIP3 CEACAM3 LILRB3 TLR10 RGS2 RHOG LTBR CTSD IL18RAP ZC3H12A PELI1 TNFAIP6 PGLYRP1 MAP3K8 PTPRN2 SELENOK PSMB9 PARP14 IFIH1 IRAG2 GPR84 RICTOR SIRT2 SIGLEC10 HLA-F BST1 CD46 NFAM1 GNAI3 DOCK4
Column: 41598_2021_83110_MOESM6_ESM.xlsx-GSEA-GO-Unnamed_104
Caption: The CF patient demonstrated significant differences in expression for approximately 4670 genes (Supplementary Table **5**)  Supplementary Table 5

Genes (43): NFASC MCEMP1 B2M TIFA CTSA TNFRSF1B PREX1 MAPK3 GBP1 NR1H2 RARA TICAM1 ANXA3 CSF1 CLEC7A IL31RA ARFGAP3 B4GALT1 SQSTM1 ATP11A NCF1 YTHDF3 CEACAM3 NFKBIA PYCARD FPR1 HCK IL1B PSME2 CYSTM1 UBE2D1 RELB LILRB2 IFNGR1 ADGRG3 RIGI TLR10 SOCS3 PSMB3 RND2 PML SLK SMPDL3B
Column: 41598_2021_83110_MOESM6_ESM.xlsx-GSEA-GO-Unnamed_105
Caption: The CF patient demonstrated significant differences in expression for approximately 4670 genes (Supplementary Table **5**)  Supplementary Table 5

Genes (46): PTPRN2 ZC3H12A CSF1 LRRK2 PGLYRP1 CD58 IL27 TNFRSF1A HIF1A NBEAL2 FPR1 ADGRE3 PSME1 SIN3A TNFRSF14 GOLGA2 NFASC PRKD2 BCL10 IL31RA GNA13 CD274 SIRT2 BAIAP2 EP300 RAB5C P2RX1 GPR37L1 CEBPB IFNGR2 RHOG NLRP6 ICAM1 IGF1R BST2 RHOF MAPK14 LILRA2 LY96 COTL1 PRKCD TLR6 ISG15 NEDD9 TREML4 FBXW7
Column: 41598_2021_83110_MOESM6_ESM.xlsx-GSEA-GO-Unnamed_106
Caption: The CF patient demonstrated significant differences in expression for approximately 4670 genes (Supplementary Table **5**)  Supplementary Table 5

Genes (43): SIGLEC5 RASSF2 ADAM17 MGAM BATF HDAC4 TLR1 ATP11A IFNL1 UBE2D1 CASS4 ADORA2A TOPORS CMTM6 FKBP8 CXCR1 LCP2 ARRB2 IL1R1 DUSP1 SMPDL3B AKT1 IDO1 PTPRN2 C5AR2 TIMP2 F2RL1 ITGAM SELENOK SEC14L1 AIM2 SERPING1 ALPK1 ARAP1 SPAG9 DCST1 LRRK2 IL1RAP SPRED2 IRF1 ADGRE5 FPR1 HCK
Column: 41598_2021_83110_MOESM6_ESM.xlsx-GSEA-GO-Unnamed_107
Caption: The CF patient demonstrated significant differences in expression for approximately 4670 genes (Supplementary Table **5**)  Supplementary Table 5

Genes (46): CSF1 PGLYRP1 ALPK1 NFKBIZ GATA1 STK40 ATP11A NBEAL2 TNFRSF1B TOM1 CSK HYAL2 GBP1 RP2 AGPAT2 TBK1 MUC5B CD53 DCUN1D3 TNFSF14 TRIM6 PINK1 IL27 CCL3 MMP25 AP1G1 ITGAM TANK SEC14L1 HDAC4 IL18RAP IRF1 LILRB3 DOK3 FFAR3 ROCK1 GSDMD IFNL1 FFAR2 CXCL8 BCL6 GPR37L1 TLR9 LDLR FGF13 CEACAM3
Column: 41598_2021_83110_MOESM6_ESM.xlsx-GSEA-GO-Unnamed_108
Caption: The CF patient demonstrated significant differences in expression for approximately 4670 genes (Supplementary Table **5**)  Supplementary Table 5

Genes (46): ADGRE2 HLA-F UNC119 TNFRSF1A GPR37L1 FGR MAP2K3 VAV1 CLEC7A SEMA7A CLEC4D LAMP2 FAS DGAT1 NBEAL2 LRRK2 SIGLEC5 SLC11A1 UBE2D1 LDLR ACSL3 HERC5 RAC2 LILRA2 CANT1 MAP2K7 CYSTM1 ICAM3 EP300 ZBTB7B IRF7 FFAR3 MAP3K8 IL12RB1 PANX2 LY96 SMPDL3B CDKN2D PELI1 MDK SELENOK HFE IFNGR1 GSN HSPA1A IFIH1
Column: 41598_2021_83110_MOESM6_ESM.xlsx-GSEA-GO-Unnamed_109
Caption: The CF patient demonstrated significant differences in expression for approximately 4670 genes (Supplementary Table **5**)  Supplementary Table 5

Genes (43): PIK3AP1 S100A12 EP300 SPAG9 WAS RIPOR1 IFNL1 MAPK8IP1 IRF7 PROK2 PELI1 SIGLEC5 SIN3A AGPAT2 PSMB10 IL27 CLEC4E SYAP1 CASP4 S100A8 FPR2 ANPEP PLSCR1 GBP5 FCGR1A TXN ZBTB7B CD59 PTPN6 TNFAIP6 TNFRSF14 C5AR2 CORO1A FFAR2 RAB5C GAB2 GBP1 EPG5 IL1RN TRIM21 MDK CD53 ARL8A
Column: 41598_2021_83110_MOESM6_ESM.xlsx-GSEA-GO-Unnamed_110
Caption: The CF patient demonstrated significant differences in expression for approximately 4670 genes (Supplementary Table **5**)  Supplementary Table 5

Genes (45): IL27 SEMA7A NFKB2 MAPKAPK2 CEBPB ISG15 BRI3 BCL6 ZBP1 CMTM6 GADD45B UNC93B1 GATA1 CTSD IRAK2 UBE2D1 PIK3CD VSIR APOA2 SERPINA1 S100A9 RB1CC1 TIFA RAPGEF2 NLRP6 ALPK1 PLCG2 RAB21 SKIL ITGAX F2RL1 CD53 LAMP2 HLA-E GAA GGT1 FCGR2A SOCS1 SPHK1 RIGI TLR10 PLAUR TRIM22 ADCY4 STX1A
Column: 41598_2021_83110_MOESM6_ESM.xlsx-GSEA-GO-Unnamed_111
Caption: The CF patient demonstrated significant differences in expression for approximately 4670 genes (Supplementary Table **5**)  Supplementary Table 5

Genes (44): LAMP2 CHGA IL33R MAPK3 CREBBP RAC2 TNFRSF1A MAPK8IP2 LAT2 TOM1 TREML4 MCL1 GPR17 ARL8A GSN CASP5 APOA2 IL18R1 STAT3 SOCS1 CLEC7A RAB24 FFAR2 RGS2 CXCR1 FLOT1 PIK3AP1 IL18RAP IFNL1 AKT1 IFNGR1 GRN SLC2A3 NLRP6 SIN3A AP2A1 CACUL1 ITGA1 MAP3K11 TLR9 RIGI AGPAT2 PLCG2 FZD5
Column: 41598_2021_83110_MOESM6_ESM.xlsx-GSEA-GO-Unnamed_112
Caption: The CF patient demonstrated significant differences in expression for approximately 4670 genes (Supplementary Table **5**)  Supplementary Table 5

Genes (46): TLR9 CLEC4D EP300 IL12RB1 SEPTIN4 CLEC7A ITGAX EDN1 NFKB2 RELB STAT3 DGAT1 HCK CNN2 LTBR WLS CAMKK1 NMI FCER1G NECAB2 NFE2L2 ARRB2 MAP3K2 IFIH1 IL33R MME S100A12 TNIP1 FURIN SELL TLR10 MAPK3 IRF1 BMF CKAP4 MAPK8IP1 IDO1 CD59 IL1R1 DIABLO GAA ARL8A FCAR F12 RAPGEF3 IL4R
Column: 41598_2021_83110_MOESM6_ESM.xlsx-GSEA-GO-Unnamed_113
Caption: The CF patient demonstrated significant differences in expression for approximately 4670 genes (Supplementary Table **5**)  Supplementary Table 5

Genes (43): CCN3 RB1CC1 UBE2D1 GPR143 FGR MAP3K3 GBP5 LRG1 FCGR2A PML SEPTIN4 SLC15A4 TREML2 GAA SPHK1 RHOG SLC2A3 VSIR TNFRSF1A FZD5 CLEC7A VAV1 ANPEP GPR84 CXCR1 OSM IRAK2 SELENOK SOCS3 SMPDL3B MAPK14 ICAM3 SLK ARHGDIA POLR2E IDO1 PAK1 PFKFB2 IRF7 FNIP1 PIK3R5 SEC14L1 GATA1
Column: 41598_2021_83110_MOESM6_ESM.xlsx-GSEA-GO-Unnamed_114
Caption: The CF patient demonstrated significant differences in expression for approximately 4670 genes (Supplementary Table **5**)  Supplementary Table 5

Genes (44): FCAR EPG5 MAPK8IP2 IRF1 IRAG2 PPP1R15B RGS14 ZC3H12A PADI2 FFAR3 CCDC88B MME BRI3 NFKBIZ EP300 TNFRSF8 ZBP1 GDF15 MAPK14 NR1H2 SPHK1 IL15RA CLEC4E OSM FCGR1A RAF1 CREBBP IFNL1 FFAR2 HERC5 LAT2 TNFRSF1A NEDD9 S100A8 WAS RAB8B PIAS4 MCEMP1 VDR MDK RICTOR DNAJC3 SLC2A3 FANCA
Column: 41598_2021_83110_MOESM6_ESM.xlsx-GSEA-GO-Unnamed_115
Caption: The CF patient demonstrated significant differences in expression for approximately 4670 genes (Supplementary Table **5**)  Supplementary Table 5

Genes (43): SEMG1 LRRK2 PADI2 RGS2 CXCL1 HIF1A BCL10 ADGRE3 NFKBIZ LILRA5 SEMA7A IFITM3 ADAR MAP3K8 ADIPOR1 BCL6 ZBP1 TRAF7 CREBBP SBNO2 DNAJB6 IFIH1 CCM2L RAB24 GPSM3 DISC1 CTSA IRF1 PIK3AP1 SELL OSM CD274 TNFRSF14 INPP5K GAB2 RIGI NECAB2 GPR84 FCAR CASS4 SIN3A ACSL1 RAB20
Column: 41598_2021_83110_MOESM6_ESM.xlsx-GSEA-GO-Unnamed_116
Caption: The CF patient demonstrated significant differences in expression for approximately 4670 genes (Supplementary Table **5**)  Supplementary Table 5

Genes (42): SELENOK UNC93B1 IL18R1 F12 LTBR APC2 RHOG RAB43 PDE2A MAPKAPK2 SEC16A DNAJA1 NCF1 VAV1 DTX3L MGAM TNIP1 PSENEN GBP5 SOCS3 ADGRE2 MCEMP1 PARP14 ARF1 CXCL1 FGF13 SQSTM1 BCL10 GBP1 TREX1 GPR84 PPM1F MDK RELA GAB2 ADORA2A CKAP4 IL1R1 TLR2 PIK3AP1 PDCD4 PARP9
Column: 41598_2021_83110_MOESM6_ESM.xlsx-GSEA-GO-Unnamed_117
Caption: The CF patient demonstrated significant differences in expression for approximately 4670 genes (Supplementary Table **5**)  Supplementary Table 5

Genes (42): PTPN6 STAT3 ARRB2 DOK3 HIF1A ISG15 FES MCEMP1 CYBA CNN2 WAS TIFA SPATA2 PSME2 SYAP1 STAT1 PAK1 FCGR1A SLC15A4 ICAM1 TNFRSF1A ATF3 S100A12 YTHDF3 RELB ZC3H12A IRAK2 LY96 FFAR3 FURIN CLEC7A PARP14 PELI2 PIK3AP1 CNIH2 BAK1 ADGRE3 SMPDL3B IDO1 PIAS4 CALCOCO2 DYSF
Column: 41598_2021_83110_MOESM6_ESM.xlsx-GSEA-GO-Unnamed_118
Caption: The CF patient demonstrated significant differences in expression for approximately 4670 genes (Supplementary Table **5**)  Supplementary Table 5

Genes (43): TIMP2 SLC9A1 C5AR2 SEMA7A RAPGEF3 SRGN ADCY4 RAF1 IRAG2 TICAM1 TANK FFAR3 TNIP1 ADGRE3 TIFA PRKD2 MGAM FLOT1 MMP9 DNAJC3 RICTOR GPSM3 BATF ADAM17 CRYBA1 LILRA5 ITGAX TRIM25 IFNGR2 EIF2AK2 AP1G1 CYSTM1 PLAUR AIM2 PSME1 ALPK1 RPS6KA5 MAP2K3 RELA SQSTM1 EP300 NLRC5 TREML4
Column: 41598_2021_83110_MOESM6_ESM.xlsx-GSEA-GO-Unnamed_119
Caption: The CF patient demonstrated significant differences in expression for approximately 4670 genes (Supplementary Table **5**)  Supplementary Table 5

Genes (42): LRG1 FNIP1 TREML4 RAB33B ACE2 S100A12 TRIM21 MGAM EIF2AK2 IQSEC1 RAB5C NMI LILRA2 PLAU NBN NOTCH1 RARA GADD45G DCST1 PELI2 UBE2D3 SBNO2 CTSA S100A9 SEMA7A TMEM119 CDKN2D HYAL2 TBK1 HCAR2 CD46 CXCR1 TREML2 TLR1 TIFA INPP5K GSDMD DOK3 CASP5 STAT1 BMP2 RELB
Column: 41598_2021_83110_MOESM6_ESM.xlsx-GSEA-GO-Unnamed_120
Caption: The CF patient demonstrated significant differences in expression for approximately 4670 genes (Supplementary Table **5**)  Supplementary Table 5

Genes (41): PROK2 TREML4 ANGPT1 CLEC4E MME BCL10 PYGL AP1G1 ZMIZ1 SDCBP CMTM6 ACSL1 SLPI NLRP6 METRNL TLR10 VAV1 TRIB1 RIGI TANK RPS6KA5 CREBBP S100A9 TREML2 MAPKAPK2 RASGRP4 SESN2 PARP9 POFUT2 DNAJC3 DOK3 SMURF1 NLRC5 IRF7 CYSTM1 KLF4 RELB CXCL1 NDST1 ABCD1 ADORA2A
Column: 41598_2021_83110_MOESM6_ESM.xlsx-GSEA-GO-Unnamed_121
Caption: The CF patient demonstrated significant differences in expression for approximately 4670 genes (Supplementary Table **5**)  Supplementary Table 5

Genes (40): PLCG2 PDCD4 NCF1 TNFRSF8 MAP2K7 NPC2 RAB3A CCN3 TUBB4B TOM1 GPSM3 PRKCD RAB5C UBE2D3 UNC93B1 SGK1 FLOT1 TMF1 CCNK CYSTM1 SIN3A EIF2AK2 INPP5K NUCB1 S100A8 BAD S100A12 RNF149 PIK3AP1 ZBP1 NDST1 MAPK8IP1 B4GALT1 PIK3CD TRAFD1 FCGR1A ADAR IFNGR1 SESN2 UBE2D1
Column: 41598_2021_83110_MOESM6_ESM.xlsx-GSEA-GO-Unnamed_122
Caption: The CF patient demonstrated significant differences in expression for approximately 4670 genes (Supplementary Table **5**)  Supplementary Table 5

Genes (41): S100A8 PARP9 MAPK8IP2 IFITM1 FOXO3 CLEC4E SEMA4D WAS UNC93B1 PGLYRP1 IGF2R ACE2 CSNK1D TNK2 TRIM6 SPRY3 RICTOR LCP2 DNAJC3 FLOT1 MUC5B DGAT1 GPSM3 BCL3 IFITM3 P2RX1 MAPK8IP1 TNIP1 PDCD4 PPP1R9B CMTM6 COTL1 FZD5 SRF KCNJ2 CXCL8 RAB5C FCGR1A IL1R2 PDE2A IKBKG
Column: 41598_2021_83110_MOESM6_ESM.xlsx-GSEA-GO-Unnamed_123
Caption: The CF patient demonstrated significant differences in expression for approximately 4670 genes (Supplementary Table **5**)  Supplementary Table 5

Genes (41): IRAK2 CHRNB2 DUSP2 C5AR2 PTAFR RICTOR ANPEP PPP1R15A MUC5B ALPK1 ADGRE5 ABCD1 NFKBIA GSDMD ICAM3 RAC2 SMPDL3B ADGRG3 DOCK5 LRG1 NOTCH1 IFIH1 PPIF LMTK2 FGR CMTM6 ADAR NLGN3 TRIM25 KLF4 ARRB2 FBXW7 MAP3K8 FPR2 ATF3 DDIT3 ELMO2 TOM1 CEACAM1 CAMKK2 TLR8
Column: 41598_2021_83110_MOESM6_ESM.xlsx-GSEA-GO-Unnamed_124
Caption: The CF patient demonstrated significant differences in expression for approximately 4670 genes (Supplementary Table **5**)  Supplementary Table 5

Genes (41): IL1RN TLR10 IFNGR2 PLSCR1 DGAT1 FCGRT EPB41L5 TIFA TOM1 B4GALT1 MMP25 PP2D1 UNC13D IFITM1 PPP1R15B STAT2 RASSF2 EPG5 GRB10 ICAM3 PYGL SLC11A1 NFKBIZ GRB2 RHOF IRAK2 CSF1 CD59 MAPK13 SOCS3 LITAF RAC2 NLRP6 SPHK1 BRI3 VEGFA NCF1 ALPK1 SEC14L1 OASL SLPI
Column: 41598_2021_83110_MOESM6_ESM.xlsx-GSEA-GO-Unnamed_125
Caption: The CF patient demonstrated significant differences in expression for approximately 4670 genes (Supplementary Table **5**)  Supplementary Table 5

Genes (45): PELI1 DDX3X UBE2D3 FCGR2A GHRL ROCK1 PPM1F IFITM2 IGF2R SAMSN1 RAB20 EP300 CSK CXCL8 PSME2 CD63 NPC2 HIF1A C3AR1 TRAFD1 ANPEP FUT7 EPG5 OSM RAB24 PDCD4 RALB GADD45B TREML4 SORL1 CRYBA1 IKBKG IFITM3 HTRA2 CFP TIFA VAV1 NFKBID TYROBP CRB2 PINK1 DGAT1 TUBB4B RAC2 NLRP6
Column: 41598_2021_83110_MOESM6_ESM.xlsx-GSEA-GO-Unnamed_126
Caption: The CF patient demonstrated significant differences in expression for approximately 4670 genes (Supplementary Table **5**)  Supplementary Table 5

Genes (46): AKT1 BRI3 SPRED2 NCF1 UBE2D1 CSF1 LILRA2 TNIP1 FAS ITPRIP CKAP4 INHBB MMP9 MAP3K11 CDKN2D ADGRG3 BST2 TRIM25 PSMB10 ATP6V0C IFNGR1 ISG20 LAT2 TNFSF10 CREBBP PML PIK3AP1 OASL FLOT2 ANPEP DDIT3 HCK GSN PIK3CD PSME1 BAP1 TREML2 NFKBIZ CREB3 RAB43 TREML4 LYPLA2 RAF1 COTL1 G0S2 SLK
Column: 41598_2021_83110_MOESM6_ESM.xlsx-GSEA-GO-Unnamed_127
Caption: The CF patient demonstrated significant differences in expression for approximately 4670 genes (Supplementary Table **5**)  Supplementary Table 5

Genes (43): SOCS1 GNAI3 SFN PAK1 PTAFR ALOX5 SESN2 MAP3K2 TNIP1 CTSD GSDMD TRIM22 CEACAM1 CALCOCO2 PSMB9 NLRC5 MEFV CEBPB NOTCH1 MAPK8IP1 SLPI LATS2 BRI3 LRG1 RB1CC1 RAB24 S100A12 F12 SELL TNFSF14 MUC5B IFITM2 SCYL1 MCTP1 SPNS2 NEDD9 SLC15A4 RHOF PML IL1R2 PREX1 UBE2D1 GBP1
Column: 41598_2021_83110_MOESM6_ESM.xlsx-GSEA-GO-Unnamed_128
Caption: The CF patient demonstrated significant differences in expression for approximately 4670 genes (Supplementary Table **5**)  Supplementary Table 5

Genes (45): CASP4 ISG20 CNN2 ANGPT1 FBXW7 IFNGR1 ICAM3 GNA13 IL4R FPR1 EDN1 RPS6KA5 AP1G1 DNAJC3 CASS4 GSN SMPDL3B SIRPA RIGI PARP9 CAMK1G RAF1 IRAG2 CKAP4 MUC5B PSMB3 MAPK8IP2 RAB24 USF1 KLF4 STAT2 CARD16 CEACAM3 PIK3R5 MAP3K8 RHOG RNF149 CD63 PPP1R15A STAT1 NFE2L2 DYSF IGF2R CR1 PYGL
Column: 41598_2021_83110_MOESM6_ESM.xlsx-GSEA-GO-Unnamed_129
Caption: The CF patient demonstrated significant differences in expression for approximately 4670 genes (Supplementary Table **5**)  Supplementary Table 5

Genes (43): IFI6 IL33R NPC2 NFKBIZ TIMP2 AIM2 IL18RAP FGF13 TRAF7 CREB3 PLEK MAPK13 PARP14 CASP4 TRIM22 IL4R BSG PDE2A NFASC ICAM3 LIMK2 UBE2D3 GRB10 CKAP4 CD274 RPS6KA5 LHFPL2 C5AR2 SPRY3 SLC15A4 BST1 SEC14L1 ZYX RASSF2 GSDMD ATP6V0C EPG5 IL31RA TXN NMI TLR9 DYSF SH3BP1
Column: 41598_2021_83110_MOESM6_ESM.xlsx-GSEA-GO-Unnamed_130
Caption: The CF patient demonstrated significant differences in expression for approximately 4670 genes (Supplementary Table **5**)  Supplementary Table 5

Genes (43): GADD45B NFAM1 CD177 PLAUR SLPI MDK IL27 TRIM22 SOCS1 DUSP2 SLC15A4 IRAG2 FZD5 YTHDF3 SELENOK CSK IL31RA NFE2L2 SH3BP5 PTPRN2 NBN EPG5 PRKD2 TANK DNAJA1 MAPKAPK2 LAMP3 LDLR UNC119 GCH1 TLR6 DAPK2 TRIM6 CTSD VDR RAP1GAP IFIT3 TNFAIP6 GHRL MMP9 CA4 PINK1 STAT2
Column: 41598_2021_83110_MOESM6_ESM.xlsx-GSEA-GO-Unnamed_131
Caption: The CF patient demonstrated significant differences in expression for approximately 4670 genes (Supplementary Table **5**)  Supplementary Table 5

Genes (43): MCTP1 LILRA5 PPIF PML C3AR1 PDE4B IRAG2 TRIB1 CTSA IL1RN IFNGR2 BAP1 IFIH1 ASTL CSF1 IFIT2 ZBP1 SIN3A TRAFD1 SLC11A1 ATP11A FGR SYAP1 ALOX5 MAP3K11 FAS TCIRG1 IFI6 CCNK RALBP1 CEACAM3 IFNGR1 SERPINA1 MAP2K7 CCN3 TLR1 TUBB4B CARD16 RAF1 SCYL1 STX10 PP2D1 PLAU
Column: 41598_2021_83110_MOESM6_ESM.xlsx-GSEA-GO-Unnamed_132
Caption: The CF patient demonstrated significant differences in expression for approximately 4670 genes (Supplementary Table **5**)  Supplementary Table 5

Genes (43): CCL3 NMI NFASC C5AR1 STX3 IL18R1 NBEAL2 RB1CC1 F12 IFIT3 SDCBP RAB1A ADAR INPP5K BMP2 CTSA MAP3K2 HCK UNC93B1 ADCY4 CSK LRG1 GAB2 RAF1 IRF9 RAB43 S100A12 NFE2L2 CXCL1 RAB8A TYROBP IKBKG SERPINB1 GBP1 TBK1 DCST1 TRIM22 COTL1 LCP2 NHERF4 CNN2 HYAL2 PIM3
Column: 41598_2021_83110_MOESM6_ESM.xlsx-GSEA-GO-Unnamed_133
Caption: The CF patient demonstrated significant differences in expression for approximately 4670 genes (Supplementary Table **5**)  Supplementary Table 5

Genes (43): ROCK1 RAB5A MCL1 GRK2 SEMA4D SIGLEC5 SIGLEC10 IL10RB TNFAIP3 NFAM1 CD46 BID PLAUR BCL6 IL4R IFIT2 PML PAK1 RGS2 LRG1 SYAP1 TANK SAMSN1 B2M UNC13D ABCD1 GPSM3 MCOLN1 PTPRN2 HDAC5 LILRA5 ALPK1 PYGL ISG15 CXCL8 TNFRSF1B PIM3 TIMP2 RELL1 RAB3A SPHK1 CACUL1 NFKBIA
Column: 41598_2021_83110_MOESM6_ESM.xlsx-GSEA-GO-Unnamed_134
Caption: The CF patient demonstrated significant differences in expression for approximately 4670 genes (Supplementary Table **5**)  Supplementary Table 5

Genes (43): ATP11A LTBR CANT1 ING2 IGF2R ITPRIP TNFRSF1A CAMKK1 GGT1 AP1M2 UNC13D SYNGR2 ITGA1 ADCY4 IL1R1 TNFSF14 OSM LRRK2 SGK1 SLC9A1 ZC3H12A IRF9 SOCS3 IL33R PLSCR1 SPRED2 CD53 TNFAIP6 NPC2 APOA2 BCL10 DOCK4 CISH ADAM17 SERPING1 RNF31 NFKBID FZD5 TIFA ICAM1 SFRP2 PYGL SIRT2
Column: 41598_2021_83110_MOESM6_ESM.xlsx-GSEA-GO-Unnamed_135
Caption: The CF patient demonstrated significant differences in expression for approximately 4670 genes (Supplementary Table **5**)  Supplementary Table 5

Genes (44): SPI1 ITGA1 SERPINA1 FFAR2 PDCD4 TREML4 PSME2 ADGRE2 MAP3K3 NCF1 C5AR1 NBEAL2 GABARAPL1 FPR1 BID RARA KLF4 LATS2 SLC9A1 ARRB2 ADGRG3 CACUL1 TOPORS TIMP2 MVP TYK2 SLC11A1 SEPTIN4 FOS RNF13 TGFA TSPO MAPK13 CD55 SELENOK DTX3L ADORA2A MEFV LAMP2 RIC8A NPC2 ATP6V0D1 IRAK2 IL31RA
Column: 41598_2021_83110_MOESM6_ESM.xlsx-GSEA-GO-Unnamed_136
Caption: The CF patient demonstrated significant differences in expression for approximately 4670 genes (Supplementary Table **5**)  Supplementary Table 5

Genes (44): NOTCH1 TIMP2 MMP9 SERPINB1 GBP2 CCDC88B PTAFR PIK3R5 ARL8A SIGLEC5 SCARF1 TAPBP ADRA2B CASP4 DCUN1D3 SERPING1 LY96 NFKBID UBE2D1 LCP1 FFAR3 NOD2 RHOF SLK ADGRE2 PSME1 CAMKK1 RAF1 PSMB10 HTRA2 FPR1 PLK3 HERC5 S100P CHGA PIAS4 IL1R2 TNFRSF1A STX10 CSF1 ROCK1 MEFV DYSF SOD2
Column: 41598_2021_83110_MOESM6_ESM.xlsx-GSEA-GO-Unnamed_137
Caption: The CF patient demonstrated significant differences in expression for approximately 4670 genes (Supplementary Table **5**)  Supplementary Table 5

Genes (38): SLC11A1 THEMIS2 CORO1A GRB2 GOLGA2 PRELID1 C5AR2 CD63 CHGA NFE2L2 CCL3 PSMB9 IDO1 GAA MT2A MUC5B COPE FLOT1 RICTOR CASP4 IL12RB1 ALOX5 RANBP2 CDA CANT1 ZYX GDF15 TNFAIP3 RAPGEF3 B4GALT1 BATF SOD2 CD53 UBE2B ROCK1 DTX3L SOCS3 PIM1
Column: 41598_2021_83110_MOESM6_ESM.xlsx-GSEA-GO-Unnamed_138
Caption: The CF patient demonstrated significant differences in expression for approximately 4670 genes (Supplementary Table **5**)  Supplementary Table 5

Genes (41): IL1B ADIPOR1 SLC2A3 AP3B2 MAP3K8 SIRT2 UBE2D3 PADI2 AGAP2 FGR NLGN3 PSMB3 QSOX1 PLEK ICAM3 FCER1G MVP BCL3 IFI30 RALB ATP6V0C CANT1 UBE2S CXCL8 GCH1 EPHB1 CSF1 G6PD CASP4 MAPK8IP2 TSPO NFKBIZ TRAF7 IL15RA CCL19 ZYX BST2 LAMP2 CD46 APOA2 P2RX1
Column: 41598_2021_83110_MOESM6_ESM.xlsx-GSEA-GO-Unnamed_139
Caption: The CF patient demonstrated significant differences in expression for approximately 4670 genes (Supplementary Table **5**)  Supplementary Table 5

Genes (40): BAK1 UNC119 FCAR ADGRE5 IFI35 FZR1 EPG5 GAB2 PARP14 CD59 GLA IRF7 RIGI TNFRSF14 LILRA5 INHBB ARL8A PELI1 HDAC4 TNFRSF1B RAB1A NECAB2 C3AR1 TNFRSF1A HFE MVP LTBR RAB20 GCH1 EDN1 PRKD2 SFRP2 CTSD SQSTM1 CXCL8 PIM3 NMNAT2 GRN S100P BCL3
Column: 41598_2021_83110_MOESM6_ESM.xlsx-GSEA-GO-Unnamed_140
Caption: The CF patient demonstrated significant differences in expression for approximately 4670 genes (Supplementary Table **5**)  Supplementary Table 5

Genes (42): PIAS4 BCL10 F12 S100A12 HCRTR1 CEACAM3 TMF1 PSMB10 CXCL8 BAD PSME2 SEMA7A IL27 FGR HLX SOD2 EPHB1 TRIM21 CDA GPR84 YTHDF3 FCGR1A LITAF WWP2 S100P GPR17 ISG15 CNN2 VEGFA RAB43 RIGI GADD45G STXBP2 VAMP5 ITGAX GAA PFKFB2 IMPDH1 MMP25 PELI2 GRK2 NR1H2
Column: 41598_2021_83110_MOESM6_ESM.xlsx-GSEA-GO-Unnamed_141
Caption: The CF patient demonstrated significant differences in expression for approximately 4670 genes (Supplementary Table **5**)  Supplementary Table 5

Genes (42): CXCL1 NFASC IFITM3 QSOX1 RAB11FIP1 MCL1 AIM2 EFNB2 TYK2 CEBPB MFN2 SPATA2 TSPO ADM EP300 IFNGR2 IGF1R CSNK1A1L SQSTM1 MCEMP1 NFE2L2 MAP3K3 TIMP2 S100A11 SPAG9 CD55 CD58 PARP9 LILRB2 BAD SDCBP ARRB2 IFNGR1 PSME1 PELI1 RAC2 SLC2A3 WAS CDA IL33R SIGLEC10 PARP10
Column: 41598_2021_83110_MOESM6_ESM.xlsx-GSEA-GO-Unnamed_142
Caption: The CF patient demonstrated significant differences in expression for approximately 4670 genes (Supplementary Table **5**)  Supplementary Table 5

Genes (42): SPHK1 RND2 TRIB1 ALOX5 QSOX1 ADGRE3 NMI SIRT2 PSMB10 CD55 TYROBP TGFA RGS14 RELA CR1 ADAR FOXO3 ADGRE2 ARFGAP3 GBP2 NR1H2 AKT1 DCST1 MAP3K3 FCAR GPR37L1 C3AR1 GGA1 CFLAR FTH1 MAP2K3 LTBR PELI2 CHMP2A ROCK1 RGS2 IL1R1 GLA SOCS3 PTPRN2 IL4R TRIM6
Column: 41598_2021_83110_MOESM6_ESM.xlsx-GSEA-GO-Unnamed_143
Caption: The CF patient demonstrated significant differences in expression for approximately 4670 genes (Supplementary Table **5**)  Supplementary Table 5

Genes (41): IL1R2 OSM RGS2 CEBPB PARP14 SPAG9 NCF1 TAP1 MAP3K3 ADAR BMP2 IMPDH1 CD177 HSPA1A TIMP2 STAT1 RAB1B NFKB2 SOCS3 GPR84 PSMB10 GLA ALDOA NDST1 SERPINA1 COL18A1 PLK3 CSF1 IQSEC1 MGAM BST2 CR1 IFIH1 MT2A NFAM1 ELMO2 TANK ATP11A ANGPT1 CARD16 TNFAIP6
Column: 41598_2021_83110_MOESM6_ESM.xlsx-GSEA-GO-Unnamed_144
Caption: The CF patient demonstrated significant differences in expression for approximately 4670 genes (Supplementary Table **5**)  Supplementary Table 5

Genes (42): NBEAL2 PIAS4 GPR17 ZFP36L1 DOK3 PPP1R15B PIM1 COP1 SPHK1 STX3 S100A9 TCIRG1 IL1RN SIRPB1 PARP14 BAD SCYL1 TXN NCF1 IKBKG PML SELENOK IL31RA MCEMP1 PROK2 NLRC5 AKT1 IFI30 RELA IL1RAP LIMK1 CLEC4D FOLR3 MAP2K3 TNFRSF1B GBP1 DNAJA1 INSIG1 ARHGDIA IMPDH1 S100A11 SERPINA1
Column: 41598_2021_83110_MOESM6_ESM.xlsx-GSEA-GO-Unnamed_145
Caption: The CF patient demonstrated significant differences in expression for approximately 4670 genes (Supplementary Table **5**)  Supplementary Table 5

Genes (43): KIAA0319 CD63 NFKB2 RGS14 NR1H2 AP1G1 FFAR2 ADGRE3 QPCT BAK1 AGPAT2 EIF2AK2 HIF1A S100A11 EMD HDAC4 TICAM1 SART1 NFKBIA VAV1 FTH1 ISG15 NFAM1 SIGLEC5 MAPK8IP1 IGF1R ZFP36 SOD2 TRIM25 FES CYSTM1 SEPTIN4 BST1 DTX3L GADD45B FCER1G IFI35 STX3 YTHDF3 NDST1 CASS4 PIK3CD PROK2
Column: 41598_2021_83110_MOESM6_ESM.xlsx-GSEA-GO-Unnamed_146
Caption: The CF patient demonstrated significant differences in expression for approximately 4670 genes (Supplementary Table **5**)  Supplementary Table 5

Genes (41): ITGB2 IL1RN IFNGR2 CD53 STX1A SORT1 FBXW7 GPR37L1 G6PD SH2D3C SGK1 SPHK1 SERPINB1 SEC16A SOCS3 ALDOA TRIM21 YPEL5 FTH1 ADAR DTX3L IL18R1 GSN ARF1 TANK B4GALT5 PARP9 ADGRG3 RAPGEF2 MAP3K11 NUB1 SOCS1 FPR1 MGAM MAPK14 BATF2 SERPING1 RAB5C PLEK FGF13 TLR10
Column: 41598_2021_83110_MOESM6_ESM.xlsx-GSEA-GO-Unnamed_147
Caption: The CF patient demonstrated significant differences in expression for approximately 4670 genes (Supplementary Table **5**)  Supplementary Table 5

Genes (42): SDCBP RAC2 HDAC4 EDN1 SNX10 FOS FTL TGFB1 PPP1R15A GRN STX1A DOK3 NLRP6 SPAG9 FOLR3 PLSCR1 PSME2 CNIH2 LAMP2 HCAR2 FES DCST1 CXCL16 S100A9 ROCK1 PARP14 DUSP1 RASSF2 ADAR MAP3K2 GLIPR2 CANT1 RHOF UNC13D ALDOA CLEC7A PLAUR CMTM6 SH2D3A STAT3 IFITM3 HFE
Column: 41598_2021_83110_MOESM6_ESM.xlsx-GSEA-GO-Unnamed_148
Caption: The CF patient demonstrated significant differences in expression for approximately 4670 genes (Supplementary Table **5**)  Supplementary Table 5

Genes (42): TNFRSF4 FCGR2A PRDX5 MEFV BAD OASL TP53BP2 RNF13 QPCT MAP2K3 ARRB2 FOLR3 ARL8A GBP4 CYSTM1 CANT1 IRAK2 PLAU HK2 CADM4 FOXO3 GCA PPM1F GBP5 APC2 PTAFR NOTCH1 B4GALT1 YTHDF3 PACSIN2 IFITM1 RELL1 NR1H2 CFP LILRA2 WBP2 SEMA4D TOM1 SEMG1 EP300 PSME1 PINK1
Column: 41598_2021_83110_MOESM6_ESM.xlsx-GSEA-GO-Unnamed_149
Caption: The CF patient demonstrated significant differences in expression for approximately 4670 genes (Supplementary Table **5**)  Supplementary Table 5

Genes (40): GBP6 CD58 NEDD9 SORT1 BAIAP2 CPEB4 GRN SEC14L1 PML ING2 PSMB9 CYRIB SH3BP1 PDE2A LILRA5 DGAT1 TRIM25 QPCT FAS NR1H2 TFG SLC9A1 SDCBP MVP CD177 HLA-E APOA2 RAB5C GALNS IFITM2 BCL3 IFNGR2 GAA SPI1 TREML2 IFNL1 CLEC4E TNIP1 MYADM YPEL5
Column: 41598_2021_83110_MOESM6_ESM.xlsx-GSEA-GO-Unnamed_150
Caption: The CF patient demonstrated significant differences in expression for approximately 4670 genes (Supplementary Table **5**)  Supplementary Table 5

Genes (41): GNAI2 SLC2A3 HERC5 IRF1 DDX3X BID DYSF ATP6V0B S100A12 ANPEP CASS4 CMTM6 TNFSF13B SRGN ISG20 TNFSF10 CEBPB OASL RAB20 TANK AIM2 RB1CC1 PSMB3 YPEL5 S100P FTL CSNK1D NFKB2 DCST1 SELL SIRT2 BTG2 SECTM1 GBP7 CYRIB RAB3A PLCG2 NBN SELPLG CCDC88B NAPRT
Column: 41598_2021_83110_MOESM6_ESM.xlsx-GSEA-GO-Unnamed_151
Caption: The CF patient demonstrated significant differences in expression for approximately 4670 genes (Supplementary Table **5**)  Supplementary Table 5

Genes (42): HLA-F HSPA6 DDIT3 NBN TRIB1 HDAC4 HYAL2 BRAT1 SLK DYSF LDLR FLOT1 WAS FGF13 CFLAR SIN3A FTL BID RAB43 TREML2 CDA SOCS3 CHGA IFITM2 MAP2K3 FCAR PARP14 GRB2 MMP9 BRI3 TOM1 SASH3 MEFV SLC35B2 HAMP HTRA2 MCOLN1 FOXO3 GCA CLEC7A IDO1 VAV1
Column: 41598_2021_83110_MOESM6_ESM.xlsx-GSEA-GO-Unnamed_152
Caption: The CF patient demonstrated significant differences in expression for approximately 4670 genes (Supplementary Table **5**)  Supplementary Table 5

Genes (43): CSF3R UNC93B1 IL12RB1 CHSY1 TREM1 TNFAIP6 GNAI3 NR1H2 YTHDF3 CALCOCO2 TLR8 WAS GALNS IFIH1 NEDD9 QSOX1 RAB24 GSDMD HTRA2 ROPN1L TRAFD1 LITAF FCGR1A ADAR WLS MCL1 ISG20 SH2B2 FNIP1 CD58 RARA AP1M2 GCA GPR84 CXCL8 TNFSF10 ACE2 PDCD4 CRISPLD2 ELF4 DGAT1 CXCR1 EIF2AK2
Column: 41598_2021_83110_MOESM6_ESM.xlsx-GSEA-GO-Unnamed_153
Caption: The CF patient demonstrated significant differences in expression for approximately 4670 genes (Supplementary Table **5**)  Supplementary Table 5

Genes (41): HDAC5 IRF1 PLEKHO2 MCEMP1 NAPRT CYTH4 GLA SLC9A1 NAIP RELA CKAP4 RPS6KA5 VSIR CD63 SORL1 TNFRSF14 PLAUR MAPK8IP2 SEC14L1 TNFSF14 ZFP36 GALNS ABCD1 IL18R1 GABARAPL1 PLIN5 GGT5 C1R IFNGR2 SLPI ANPEP TRIM22 CCL19 LRRK2 CFP PLAU ACSL1 MEFV MAP3K8 CASS4 USF1
Column: 41598_2021_83110_MOESM6_ESM.xlsx-GSEA-GO-Unnamed_154
Caption: The CF patient demonstrated significant differences in expression for approximately 4670 genes (Supplementary Table **5**)  Supplementary Table 5

Genes (43): NAPRT BRI3 RNF31 TXN VEGFA STAT1 APOA2 ADGRE3 FGF13 NMI UBE2D1 PDE2A PRELID1 INHBB SLC15A4 STAT2 SERPINA1 IMPDH1 TLR8 HLA-F TNFSF13B IGF1R DCST1 TAPBP PREX1 ZFP36 C1RL CD177 HSPA6 AKT1 LAMP3 KLF4 CRYBA1 LDLR PIK3CD MAP2K7 STAT3 GATA1 TGFA TUBB4B EP300 CEACAM3 RAB1A
Column: 41598_2021_83110_MOESM6_ESM.xlsx-GSEA-GO-Unnamed_155
Caption: The CF patient demonstrated significant differences in expression for approximately 4670 genes (Supplementary Table **5**)  Supplementary Table 5

Genes (39): CSF2RB RBCK1 CREBBP DDIT3 HIP1 ADORA2A MAPKAPK2 NAMPT CLEC7A GBP5 NMI GADD45B GNA13 COPE CRISPLD2 IRAG2 RICTOR NFASC HSPA6 S100A8 NCF1 IL4R MGAM S100A11 RAC2 NLRC5 RAB24 THEMIS2 CORO1A UBE2B MAPK13 IFI6 TMEM119 TANK LAPTM5 POLR2E RHOG LCP2 QSOX1
Column: 41598_2021_83110_MOESM6_ESM.xlsx-GSEA-GO-Unnamed_156
Caption: The CF patient demonstrated significant differences in expression for approximately 4670 genes (Supplementary Table **5**)  Supplementary Table 5

Paper: PMC7895922 (part 4 of 6)
